Source: Rummagene, which extracts columns of genes from supplementary tables. Genes are given as human symbols even where the study used another organism, and not in the table's order.

Genes (8): BBS1 BBS4 LEPR MC1R MC3R NEGR1 SH2B1 TMEM18
Column: v1.xml-Table_3-ID

Paper: PMC3981063
